Paper: PMC10619896
Source: Rummagene, which extracts columns of genes from supplementary tables. Genes are given as human symbols even where the study used another organism, and not in the table's order.

Column: Table_1.xlsx-Table_S4_Targetable_variants-Implicated_genes
Caption: Click here for additional data file
Genes (20): AKT1, BRAF, BRCA1, BRCA2, CDKN2A, CHEK2, EGFR, FGFR3, HRAS, KRAS, NF1, NF2, NRAS, PIK3CA, PIK3R1, PTCH1, PTEN, TP53, TSC1, TSC2
